Paper: PMC8599319
Gene lists read by software from the paper's tables and supplementary files (Rummagene). Names were converted to human gene symbols, whatever the organism studied; row order is not kept.

Column: 43440_2021_Article_323.nxml--Chemokine
Caption: activity through both postsynaptic (i.e., including electrophysiological output following chemokine receptor activation, such as Ca**2**)  Summary of chemokines action in electrophysiological studiesPatch-clampCCL2CCL21CCL22CCL3CCL5CX3CL1CXCL12CXCL16CXCL8Extracellular recordings
Genes (9): CCL2, CCL21, CCL22, CCL3, CCL5, CX3CL1, CXCL12, CXCL16, CXCL8
